Paper: PMC10541579
Source: Rummagene, which extracts columns of genes from supplementary tables. Genes are given as human symbols even where the study used another organism, and not in the table's order.

Column: media-2.xlsx-ST6-Validation_results_bulk
Caption: of Hp colonization. Sample-level phenotypic data and RNA sequencing metrics can be found in **Supplementary Table 1**
Genes (86): ABCA4 ABCG5 ABCG8 ACE2 ADGRG4 ADGRG7 ADH4 ADH6 ANPEP ANXA13 APOC3 ATOH1 BTNL3 C3orf85 C5orf52 CA7 CASP5 CCL25 CDH17 CDX1 CEACAM20 CHP2 CHST5 CLCA1 CLCA2 CLDN3 CPS1 CYP2B6 CYP3A4 CYP4F2 DMBT1 DSG3 EFNA2 ERICH4 FABP1 FLVCR2 GALNT8 GBA3 GCG GIMD1 GIP GPD1 GUCA2A GUCY2C HKDC1 HOXB9 IGSF23 LRRC19 MALRD1 MEP1A MEP1B MLN MME MOGAT2 MS4A10 MTTP MYO7B NLRP6 NOS2 NR1H4 OLFM4 ONECUT2 PLA2G12B PLA2G2A PRAP1 RBP2 RNF186 SLC13A2 SLC17A4 SLC28A1 SLC2A2 SLC2A5 SLC30A10 SLC39A5 SLC51B SLC52A1 SLC6A19 SLC7A9 TBX10 TGFBR3L TINAG TM4SF20 TUBAL3 VNN1 XPNPEP2 ZG16

Column: media-2.xlsx-ST7-Pseudobulk_results
Caption: of Hp colonization. Sample-level phenotypic data and RNA sequencing metrics can be found in **Supplementary Table 1**
Genes (457): A1CF ABHD11 ACAA1 ACAA2 ACADS ACBD5 ACE2 ACHE ACOT7 ACP3 ACSL5 ACY1 ACY3 ADCK5 ADGRG7 ADH4 ADH5 ADH6 ADIRF AFG3L2 AGMAT AGPAT2 AGPS AHCYL2 AIFM2 AIMP2 AKAP19 ALDOB AMN ANK3 ANKRD40CL ANKS4B ANO9 ANPEP ANTXR2 ANXA13 ANXA2 ANXA4 AOC1 AP1S1 APOB ARL4A ARPC1B ARRDC4 ASB13 ASL ASS1 ATP1A1 ATP2B1 ATP5MC3 ATP6V0A1 ATP7B ATRN B3GALT5 B3GNT8 BAIAP2L2 BAX BHLHE41 BLCAP BPNT1 BRI3BP BTNL3 BTNL8 C11orf86 C1orf21 CAMK2G CAMK2N1 CAPN15 CASP6 CBLC CC2D1A CCL15 CCND2 CD55 CD9 CDC42EP5 CDCA3 CDH1 CDH17 CDHR2 CDHR5 CDKN2B CDR2L CDS1 CDX1 CDX2 CEACAM1 CES2 CFTR CHP2 CIB1 CISD3 CLCA1 CLCN2 CLDN15 CLDN3 CLDN4 CLDN7 CLRN3 CMAS CORO2A COX6A1 COX6C CPS1 CPT2 CRYBG1 CRYBG2 CRYL1 CTNNB1 CTSA CXCL16 CYB5B CYC1 DACH1 DDC DECR1 DGAT1 DGKA DGKQ DHRS11 DMBT1 DOK4 DPP4 DQX1 DYNLT1 EFNA2 EIF6 ENO1 ENTPD7 ENTPD8 EPCAM EPHA1 EPHB2 EPHX2 EPPK1 ETFB ETHE1 ETS2 EXOC3L4 EXT1 FABP1 FABP2 FAHD1 FAM32A FASTKD4 FAT1 FBXL6 FCGRT FHIP1B FKBP1B FLVCR2 FUOM FUT3 GABRE GALM GCLM GCNT3 GDA GDPD2 GFER GJB1 GK GLS GNA11 GOLT1A GPA33 GPD1 GPR153 GPRC5A GPT GRIN2D GRTP1 GSK3A GSKIP GSTK1 GUCD1 GUCY2C H2AC13 H2BC9 HADHA HEPH HKDC1 HMGA1 HNF4A HNF4G HOXB13 HSD11B2 HSD17B11 HSD17B2 HTATIP2 HTR1D IDH3A IL22RA1 IL2RG IL32 INPP1 ITGA6 ITLN1 ITPK1 KBTBD11 KCTD1 KDM1B KHK KIF13A KLK1 KRT20 LACTB2 LAPTM4B LETM1 LGALS3 LGALS4 LMTK1 LPIN3 LRATD1 LRRC75A LYN LZIC MACC1 MAD2L1BP MALL MAOA MAP2K2 MARVELD3 MAST2 MAST3 MATN2 MBOAT7 MDK MEP1A MFSD2A MGAM2 MGAT4B MICAL3 MICOS10 MISP MLN MMP15 MNMIP1 MOB3B MOGAT2 MOGAT3 MON1A MPST MS4A8 MTCH2 MTMR11 MUC12 MUC13 MUC17 MUC2 MUC3A MYB MYH14 MYO15B MYO1A MYO1D MYO7B MYRFL NAGS NAPRT NAT2 NCLN NCOA4 NDUFA9 NHERF1 NHSL1 NIPA2 NIT1 NPC1L1 NPNT NR1H3 NR1I2 NR5A2 NT5E NUDT16 OAT OGDH OLFM4 ONECUT2 OTC OTOP3 PAG1 PANK3 PAQR3 PBLD PCK1 PCK2 PCSK5 PDSS1 PDZK1 PEPD PEX26 PFKFB2 PGAM1 PHGR1 PHLPP2 PIGR PKP2 PKP3 PLCB3 PLD1 PLEKHG6 PLGRKT PLS1 PNP PON2 PPARA PPARGC1B PPIP5K2 PPP1CC PPP1R14D PPP1R16A PRAP1 PRELID3B PREP PRKCZ PRR13 PRR15L PRSS3 PRXL2B PSME1 PSME2 PTPRF PYCARD RAB11FIP4 RAB3B RAB5IF RAVER1 RBP2 RCAN1 REEP3 REEP6 REG4 RGS2 RHOD RNF186 RSPH1 RTCB S100A10 S100A14 S100A16 SACK1B SCCPDH SDHA SDHB SELENOW SEMA4G SEMA6A SERINC2 SERPINB1 SERPINB5 SERPINB6 SGPL1 SGPP2 SH3BP1 SI SIAE SLC13A2 SLC25A15 SLC25A24 SLC25A37 SLC26A3 SLC28A2 SLC33A2 SLC35G1 SLC37A1 SLC39A4 SLC39A5 SLC3A1 SLC46A3 SLC4A7 SLC5A1 SLC5A9 SLC67A1 SLC6A19 SLC6A20 SLC7A9 SLCO2B1 SMIM24 SMIM31 SOD1 SPHK2 SPINK4 SPON1 SPPL2A SRI ST14 STAP2 STARD5 STRADB SUCLG1 SULF2 SULT1A1 SULT1A2 SULT1E1 SULT4A1 TBX3 TDRD7 TFAP2A TFF3 TFPI TFRC THOP1 TLDC2 TM4SF20 TM4SF5 TM6SF2 TMEM120A TMEM139 TMEM150B TMEM164 TMEM168 TMEM170A TMEM184A TMEM229B TMEM253 TMEM45B TMEM53 TMPRSS15 TMT1B TNFRSF11A TNFRSF12A TOMM40L TOP6BL TP53I11 TP53I3 TPCN1 TPD52 TPMT TRIM15 TRIM36 TRIM54 TRPM4 TSPAN8 TTC38 TTLL6 TXN TXNDC17 UGT1A1 UGT2A3 UNC13D UPP1 UQCRC1 URGCP VDAC1 VDAC2 VDR VIL1 VNN1 XDH XPNPEP1 XRCC4 YBX2 YWHAB ZBTB7B ZDHHC12 ZG16

Column: media-2.xlsx-ST8-Unnamed_1
Caption: of Hp colonization. Sample-level phenotypic data and RNA sequencing metrics can be found in **Supplementary Table 1**
Genes (37): ACE2 ADGRG7 ADH4 ADH6 ANPEP ANXA13 BTNL3 CDH17 CDX1 CHP2 CLCA1 CLDN3 CPS1 DMBT1 EFNA2 FABP1 FLVCR2 GPD1 GUCY2C HKDC1 MEP1A MLN MOGAT2 MYO7B OLFM4 ONECUT2 PRAP1 RBP2 RNF186 SLC13A2 SLC39A5 SLC6A19 SLC7A9 TFF3 TM4SF20 VNN1 ZG16
